Paper: PMC9300859
Gene lists read by software from the paper's tables and supplementary files (Rummagene). Names were converted to human gene symbols, whatever the organism studied; row order is not kept.

Column: Table_1.xlsx-clinicaltrails-Target_s
Caption: three most common targets and have been tested in early phase trials (Table 1, **Supplementary Table 1**)  Click here for additional data file
Genes (9): CD276, MUC1, MPP2, BSG, CD70, EGFR, KLRK1, ERBB2, CD274
